Source: Rummagene, which extracts columns of genes from supplementary tables. Genes are given as human symbols even where the study used another organism, and not in the table's order.

Genes (216): FAM162B, EML1, ANGPT2, ADAMTS9, EFEMP2, SH2D3C, GPIHBP1, SOX17, TMEM88, THSD1, RAMP2, LHFPL6, STARD13, CD93, FBN1, SVEP1, SLC12A4, PCOLCE, RHBDF1, ARHGAP31, ITIH5, ARHGEF17, HSPA12B, NPR1, CDC42EP2, EHD2, CYTH3, COX4I2, PPFIBP1, MFGE8, HSPG2, LAMA2, DOCK6, C1orf198, GJA4, ISLR, EPAS1, BTNL9, RBMS2, GUCY1A1, VWF, REM1, LGALS1, RBMS1, CD248, ESAM, HIPK3, ACOT9, TMEM204, SEMA3G, RPS6KA2, NAV1, MCAM, LDB2, ITGB5, AFAP1L1, PTPRB, FABP4, PDGFRL, GABRE, BCAM, ICAM2, NEK7, RBMS3, NID2, SCARF2, HEG1, CRIP2, SHE, FLT4, AMOTL2, KANK3, GPR4, GNG11, RIPOR1, USHBP1, SOX18, PEAR1, MAP3K6, LRRC32, SPARC, TM4SF18, CAVIN2, CAV2, ELK3, VEGFB, RFTN1, S100A13, EMCN, ERG, TINAGL1, VEGFC, TNS2, GAS6, TIMP3, ADPRH, CALHM5, ARAP3, PDGFB, FKBP9, STARD8, HYAL2, TCF7L1, ADAMTS15, RAPGEF3, ACVRL1, SHROOM4, ANGPT1, CLDN5, DLL4, ZNF366, LAMC1, PHLDB1, RASIP1, EBF2, LAMB2, CALCRL, ADAMTSL4, FLT1, HIF3A, TNXB, ECSCR, PDGFRB, CHSY3, PLAC9, CHST14, COL4A2, OLFML2A, TMEM255B, EGFL7, PECAM1, CD34, LTBP2, CLEC14A, LIMS2, TRPC6, ADAMTS7, CLEC1A, CD300LG, GIMAP8, VAMP5, JAM2, ACVR1, NOTCH3, DOCK9, SLIT3, ESYT1, TIE1, OLFML2B, BMPR2, FBLN2, TANC1, FGD5, S1PR1, GARRE1, A4GALT, PRXL2C, DIPK2B, EFEMP1, NES, GIMAP6, TGFBR2, NRP1, SHANK3, PREX2, SASH1, MFAP5, ENG, PKN3, GJA5, TLN1, BCL6B, TNS1, CCM2L, CALHM2, JCAD, GIPC3, ARHGEF15, MYCT1, TMEM109, COL15A1, ADCY4, DLC1, CPAMD8, CCDC85A, KDR, FZD4, PLXND1, FIBIN, LMCD1, TEK, RHOJ, TM4SF1, TSPAN4, TBX2, RUNX1T1, PTPRM, ROBO4, ATOH8, CDH5, ADAMTS2, CASKIN2, NRN1, MMRN2, LAMB1, APBB2, SOX7, TMEM43, CAVIN1, ACKR3, RRAS, PHLDB2, MEOX2, ARHGAP29, COL4A1, CYYR1
Column: atv-41-2990-s002.xlsx-Tab_2_Full_Cohort-gene_name

Genes (210): FIBIN, NRP1, EHD2, EPAS1, ADPRH, VEGFB, EFEMP2, GPR4, MYCT1, TNS2, RIPOR1, REM1, ATOH8, EBF2, JAM2, TEK, ARHGAP29, CALHM2, LRRC32, VEGFC, EML1, NOTCH3, ITGB5, TRPC6, PCOLCE, GAS6, TMEM109, MFGE8, ARHGEF15, PLXND1, ARAP3, CD300LG, ENG, ADAMTS15, CALHM5, BCL6B, MFAP5, NAV1, ADAMTS2, CRIP2, VWF, TCF7L1, ANGPT1, ACVRL1, MAP3K6, CD34, FBN1, CASKIN2, OLFML2A, SLIT3, RASIP1, PDGFB, ADAMTSL4, CCDC85A, CD93, EGFL7, RPS6KA2, PDGFRB, MEOX2, CHSY3, CLEC14A, NES, SASH1, FLT1, DLL4, LIMS2, COL15A1, AMOTL2, GIMAP6, TIMP3, TM4SF18, CALCRL, LAMB1, RHOJ, GJA5, NRN1, ACVR1, SOX17, FAM162B, PTPRB, CPAMD8, TMEM43, PLAC9, EFEMP1, TSPAN4, ESYT1, RHBDF1, ADAMTS9, ROBO4, TMEM88, CCM2L, LAMC1, TNXB, RRAS, ARHGEF17, NID2, COL4A2, ELK3, BCAM, TM4SF1, LDB2, APBB2, TBX2, TMEM255B, GNG11, PKN3, FKBP9, S1PR1, BMPR2, CAV2, USHBP1, SHROOM4, ITIH5, DOCK9, ISLR, TMEM204, GJA4, HSPA12B, KANK3, GPIHBP1, TNS1, ARHGAP31, FABP4, CLDN5, SHE, STARD13, RBMS3, ADAMTS7, S100A13, JCAD, ADCY4, RFTN1, EMCN, NEK7, PRXL2C, TLN1, GIMAP8, SHANK3, C1orf198, ACKR3, RAMP2, THSD1, SCARF2, LGALS1, PDGFRL, PHLDB2, LHFPL6, KDR, CYYR1, PEAR1, COX4I2, ECSCR, HIF3A, SOX18, ZNF366, CD248, COL4A1, CHST14, HSPG2, GABRE, TIE1, CDH5, CYTH3, ICAM2, FZD4, STARD8, MMRN2, CLEC1A, PREX2, ERG, GUCY1A1, GIPC3, MCAM, A4GALT, HIPK3, PTPRM, BTNL9, HEG1, PHLDB1, DLC1, ANGPT2, PPFIBP1, SH2D3C, GARRE1, TGFBR2, RBMS2, FLT4, OLFML2B, FGD5, RAPGEF3, LAMA2, LAMB2, CDC42EP2, SPARC, NPR1, PECAM1, TANC1, SEMA3G, SLC12A4, SVEP1, FBLN2, VAMP5, LMCD1, DOCK6, DIPK2B, LTBP2, CAVIN2, AFAP1L1, RUNX1T1, HYAL2
Column: atv-41-2990-s002.xlsx-Tab_3_Analysis_by_sex-Unnamed_1; atv-41-2990-s002.xlsx-Tab_3_Analysis_by_sex-Unnamed_28

Genes (24): LDB2, OLFML2B, COL15A1, TMEM43, USHBP1, RFTN1, EBF2, RAMP2, GABRE, ICAM2, FGD5, FIBIN, ERG, CLDN5, MFGE8, RHOJ, LGALS1, CDC42EP2, EFEMP1, SOX17, CPAMD8, LAMC1, PPFIBP1, ITIH5
Column: atv-41-2990-s002.xlsx-Tab_4_Sex_differences-Unnamed_1

Genes (58): CRIP2, C1orf198, CPAMD8, LGALS1, GPR4, SPARC, SOX17, RFTN1, OCA2, MFGE8, TLN1, ICAM2, ROBO4, GIPC3, DLL4, PPFIBP1, LAMC1, TNS1, CAV2, EBF2, NRN1, ITIH5, ERG, SH2D3C, EFEMP1, RHBDF1, RRAS, RUNX1T1, CDC42EP2, RHOJ, GUCY1A1, TRPC6, HEG1, CHSY3, TMEM43, FIBIN, CASKIN2, MYCT1, ANGPT2, REM1, RAMP2, ASAH1, CAVIN2, TEAD1, EHD2, COL15A1, TIE1, RPS6KA2, ADAMTSL4, OLFML2B, FBLN2, TGFBR2, VWF, GABRE, USHBP1, FGD5, CLDN5, LDB2
Column: atv-41-2990-s002.xlsx-Tab_5_Expression_verification-Unnamed_0

Genes (18): TLN1, TRPC6, VWF, GIPC3, EHD2, CAVIN2, MFGE8, RHOJ, RUNX1T1, HEG1, SPARC, CDC42EP2, RHBDF1, GUCY1A1, CHSY3, ADAMTSL4, CLDN5, FBLN2
Column: atv-41-2990-s002.xlsx-Tab_6_FRS_associations-Unnamed_1

Genes (19): SPARC, TRPC6, EHD2, MFGE8, TLN1, ADAMTSL4, GUCY1A1, RUNX1T1, CDC42EP2, HEG1, RHOJ, CLDN5, GIPC3, VWF, RHBDF1, CHSY3, CAVIN2, FBLN2, ANGPT2
Column: atv-41-2990-s002.xlsx-Tab_6_FRS_associations-Unnamed_8

Paper: PMC8608011
